Gene lists read by software from the paper's tables and supplementary files (Rummagene). Names were converted to human gene symbols, whatever the organism studied; row order is not kept.

Genes (20): FTL S100A4 ATP5F1A ITGB7 PPM1J EVL PPA1 HMGN1 CYB5R3 IRF8 GHITM TMED2 VDAC1 NPM1 GDI2 EIF4A2 SLC25A3 ACTR3 C1orf54 HLA-DOB
Column: 13059_2019_1861_MOESM2_ESM.docx-0-gene; 13059_2019_1861_MOESM2_ESM.docx-0-hgnc_symbol
Caption: The review history is available as Additional file **2**  Additional file 2 Review history

Paper: PMC6927135
